Paper: PMC12009936
Source: Rummagene, which extracts columns of genes from supplementary tables. Genes are given as human symbols even where the study used another organism, and not in the table's order.

Column: Table1.docx-0-Gene_symbol
Genes (309): CD14 CXCR4 CDH1 DNMT1 TNFRSF11A PTX3 ENTPD1 CLOCK JAK2 SREBF1 FSCN1 ITGB2 TGFBR2 LEP JUN HSPA1A BRAF EDNRA CDH5 TGFB2 TNFRSF11B KCNH2 GZMB ICAM1 PRKAA1 FGA APOE PRRX1 PTK2 ADAM17 GSK3B TNFSF10 VIM CCN1 RHOA TIMP1 LTF PTEN TWIST1 MMP2 PPARD NRG1 CXCL10 SMAD3 FGF19 FNDC5 SST AXL ENO2 CDKN2A SCN5A DPP4 EPCAM CXCL12 NTRK2 TYMS MKI67 RAC1 FOXP3 TPM1 PIK3CA CCL20 SEMA3C ESR2 FABP5 LCN2 TNFSF11 CHI3L1 AKT1 AGT CXCL8 MAPK14 DKK3 GCG PLAU FOXM1 CXCR2 CD44 CCN2 TFF1 NCAM1 WT1 DUSP1 RELA KITLG TYR MICA A2M HBEGF AGTR1 MAPK1 CSF2 VEGFA SLC7A5 MDK IL2 MET NGF TLR4 VCAM1 BAX IL1A ANXA1 IL18 FGF2 MECP2 KRT7 NOTCH1 AKT2 EGFR CLU BDNF STAT5B LGALS3 HTRA1 KRT19 BECN1 MAP2K1 CCR9 MMP12 ITGB1 EZH2 ERBB3 IGF1R TGM2 CD34 NFE2L2 L1CAM STAT3 WEE1 CCL2 LGALS9 CAV1 NAMPT IL1RN VDR IL6R INS ANXA5 PGR IL6ST PTGS2 PECAM1 PRKCD CASP3 IFNB1 FGFR2 PITX2 ITGAV EFEMP1 S100A9 ALDH1A1 ADAM9 SOD2 SOX2 IL23A MUC1 CRP CCL5 IL1B MTOR YAP1 CFH MYCN KDR ACE SPHK1 APC HGF RPS6KB1 HSPA4 IFNG FOXO1 KRAS HSPB1 HMGB1 IL17A ABCG2 VTN BMP2 THBD PPIA HIF1A PIK3CG APP BMAL1 KIT IL12B KLRK1 MDM2 C5AR1 CCR7 TOP2A TLR9 EDN1 CLIC1 TGFB1 IL10 TERT MMP1 TP73 CD40 GSN TEK BCL6 HMOX1 MYC THY1 HSPA5 SIRT1 PDCD1 TRPC5 FASN TNFRSF1A CA9 GJA1 NOTCH4 NCOA3 CCL18 KEAP1 CD274 ESR1 NRAS ENO1 FOXO3 PARP1 HMGCR INHBA CEBPB ABL1 CDX2 ROR1 ITGB3 EZR DDIT3 NOS2 RUNX3 TNF RUNX2 FAS ELN SNAI1 BCL2 LRP1 BSG CCND1 GAS6 EIF4E LGALS1 TLR2 SERPINA1 PIM1 RASSF1 PLAG1 HOXA9 FGFR1 ANGPT1 CCL4 CTNNB1 NLRP3 B2M SPP1 HMGA2 IDH1 TP53 IL6 PROM1 RB1 BRCA1 KLF4 PPARG CDC42 CD8A MARCKSL1 TPT1 AR TIMP3 LAPTM4B CD28 GPX1 BIRC5 THBS1 ERBB2 CTSL SERPINE1 IL4 FLOT1 MMP9 ANXA2 S100A4 SLC16A4 NR3C1 PDGFRA EPAS1 CFTR IL15 NFKB1 CDH2 BCR SLC2A1 AHR PLD2 CEACAM5 ITGA4 STAT1 NOD2 EGF MDM4 SNAI2
